Gene lists read by software from the paper's tables and supplementary files (Rummagene). Names were converted to human gene symbols, whatever the organism studied; row order is not kept.

Genes (441): ABCC5, ABHD1, ACE2, ACSL5, ACSS3, ACTRT3, ADGRE3, ADO, ADPRH, AFAP1L1, AFP, ALB, ALDH1A1, ALKBH3, ALOX12, ALX4, AMELY, ANKRD42, ANXA1, ANXA3, AOX1, AP4S1, APOA5, AQP12B, ARFGEF3, ARG2, ARGFX, ARHGEF7, ARL9, ASB12, ASIC4, ASPRV1, ATP1A4, ATP6V0D2, B3GALT6, BAHD1, BANK1, BCLAF3, BEX3, BNIP3, BOD1L2, BTN3A2, C17orf107, C1QC, C1orf198, CARD9, CASP1, CASS4, CBLN1, CBR1, CBY1, CCDC134, CCDC63, CD6, CD84, CDC37L1, CDK17, CDKL2, CDS1, CDYL2, CEBPE, CERKL, CERS5, CFAP69, CGB1, CGB2, CGB3, CGB5, CGB8, CHIC1, CHODL, CHRNA3, CHRNA7, CIMIP1, CIZ1, CKMT1A, CKMT1B, CLDND2, CLEC4M, CLIC5, CLUL1, CLYBL, CMKLR1, CNKSR3, CNN1, CNOT6, CNR1, CNTNAP4, COL5A2, COL6A5, COLEC12, CRAMP1, CRLF1, CRTC2, CSNK1A1L, CTAGE4, CTAGE8, CTF1, CTSH, CTTNBP2NL, CX3CR1, CXCR4, CXCR5, CYP26B1, CYP4F11, DCAF12L1, DCAKD, DCPH1, DDAH2, DDI1, DEFB115, DHX58, DNMT3A, DSTYK, EDN3, EIF4E3, ELMOD3, ENOX1, EPS8L1, EZR, FADD, FAM131B, FAM3B, FAM78A, FANK1, FBXO36, FCGR3B, FER1L5, FMR1, FOXC2, FRMD4A, FRMPD2, FSTL5, FTMT, GARNL3, GBX2, GDI1, GDPD2, GIPC3, GJA4, GKN1, GLRA2, GLS2, GNG11, GOLGA8H, GOLT1A, GPC3, GPR4, GRAMD2B, GRIK4, GRIN2A, GRK7, GSDMB, H2BC8, HCFC2, HDAC5, HEBP1, HES1, HEY2, HMG20A, HUS1B, IFNA10, IL24, IMPA2, ISL1, ITGA3, ITGB5, JAK1, JCHAIN, JSRP1, KBTBD7, KCNAB3, KCNE2, KCNH2, KCP, KCTD21, KDF1, KDM3A, KHDRBS1, KIAA0930, KIAA1191, KIDINS220, KIF1B, KLHDC9, KLHL5, KLK7, KMT2E, KNDC1, KPNA3, KRT39, KRTAP5-11, KYNU, LAMC2, LBR, LCA5, LCAT, LCE1A, LCE4A, LDB3, LHFPL7, LIPE, LRRC71, LTBP3, LUZP4, LY6G6F, LY6G6F-LY6G6D, LYPD5, MAFG, MAP1LC3B, MEI4, MMP8, MMP9, MPL, MROH8, MRTFA, MS4A13, MSANTD3, MT1G, MYO18A, NAIP, NCR3LG1, NLGN1, NLRP14, NOL3, NOS1, NOXA1, NPIPA7, NPIPA8, NPW, NR1H3, NRIP2, NRK, NRROS, NWD2, NXF3, NXPE1, NXT2, OARD1, OAS2, OIT3, OR2B2, OR2F1, OR51F2, OR5K2, OR6K3, OVGP1, P4HB, PAGE4, PANX1, PATL1, PCDHGB4, PDC, PDE4C, PDS5B, PEAR1, PHLDA2, PIK3IP1, PIP, PIP5K1A, PKHD1L1, PLB1, PLEKHA1, PLEKHM1, PMCH, PNCK, PNLIP, POFUT3, PPP1R36, PPP2R5A, PRAMEF25, PRAMEF26, PRAMEF9, PROSER1, PROSER2, PROZ, PRR27, PRSS16, PSG11, PSME4, PTER, PTGES2, PTGR2, PTPN2, PUS7L, PXT1, QKI, RAB25, RAD9B, RBM43, RBM44, RBMY1F, RBMY1J, REL, REPIN1, REX1BD, RFPL4AL1, RFX6, RHD, RHOQ, RILPL2, RNASE11, RNPEPL1, RORA, RPL13, RPS6KL1, RTKN, RWDD2B, S100A7, S1PR4, SACK1H, SAP25, SARDH, SAXO4, SBK3, SCG2, SCGB2A1, SCN5A, SCUBE3, SDF4, SDR39U1, SEC11A, SEC24C, SELE, SFMBT2, SGCB, SHROOM2, SIM1, SIMC1, SLC15A3, SLC17A2, SLC17A5, SLC17A7, SLC22A9, SLC24A1, SLC25A34, SLC25A36, SLC25A41, SLC28A3, SLC38A3, SLC39A6, SLC5A8, SLC66A2, SLC8A3, SLC9A5, SLCO4C1, SMAD3, SMCR8, SMPDL3B, SNTB2, SNX6, SOCS4, SORT1, SOX14, SP140, SPANXA1, SPANXA2, SPDYE2, SPDYE2B, SPDYE6, SPEGNB, SPPL2A, SRMS, SRPX2, STARD5, STPG3, STX8, SUCLG1, SUCNR1, SWT1, SYCE1, SYNGR1, TARBP2, TAS2R13, TAS2R31, TATDN1, TBC1D10B, THY1, TLCD4, TLE1, TM4SF5, TMC3, TMEM126B, TMEM175, TMEM196, TMEM253, TNFSF18, TNFSF4, TRARG1, TREM1, TREML1, TRIM56, TRIM77, TRIM8, TRMU, TSGA10, TSPAN11, TSPAN13, TSPAN7, TSPY1, TTL, TXK, UBE2Q1, UGGT2, UGT2B4, UNC5CL, UXS1, VAX1, VCX, VCY, VCY1B, VGLL1, VMO1, VPS26B, VPS4A, VWF, WASF3, WDCP, WFIKKN1, YOD1, ZBTB3, ZC3H11B, ZC3H11D, ZFAND4, ZNF121, ZNF155, ZNF195, ZNF280D, ZNF285, ZNF322, ZNF527, ZNF540, ZNF568, ZNF570, ZNF688, ZNF782, ZNF804A, ZNF816-ZNF321P, ZNF875, ZNF92, ZSCAN26, ZSWIM3
Column: 41408_2023_863_MOESM4_ESM.pdf-572-SH3BGRL3
Caption: genome-wide CRISPR-Cas9-mediated knockout screens in haploid and diploid KBM7 cells (Fig. 4c, Supplementary Table **3**)  Supplementary Table 3

Genes (441): ABCA9, ACOT2, ACOX3, ACTL8, ADAMTS13, AFF3, AGTRAP, AGXT, AIMP1, ALDH6A1, ALDOC, AMOTL2, ANKFN1, ANKRD12, ANKRD13A, APAF1, APH1B, ARHGAP44, ARHGDIB, ARL15, ARL3, ARL6IP1, ASB17, ASB18, ASIC2, ASPM, ATP10A, ATP2A1, ATP8B3, ATXN7, B4GALT1, BBS9, BCHE, BID, BMAL1, C17orf58, C5AR1, CACNB2, CALML5, CAMSAP3, CAMTA1, CAPN5, CASP10, CASZ1, CATSPER1, CCDC81, CCDC85B, CCND2, CD38, CD3D, CD99L2, CDADC1, CDC42EP2, CDC42EP4, CDH11, CDK2AP2, CDY1, CDY1B, CEACAM20, CEP85L, CFAP157, CGREF1, CHCHD3, CHD1L, CHST11, CIDEA, CLBA1, CLMP, CLN8, CLVS2, CMYA5, COL14A1, COPS7A, CORO1A, CORO1C, CPNE3, CRABP2, CRB1, CRYBG3, CSRP2, CT45A1, CTNNB1, CTSW, CXCL1, CYP4B1, CYRIA, DDX39A, DDX50, DEFB126, DEGS2, DEUP1, DGKZ, DHCR24, DNAH5, DNAJB7, DNASE1L3, DPPA4, DSC1, DZANK1, ECHDC1, EEA1, EEF1AKMT4-ECE2, EGR2, ELOVL5, EPB41L3, ESRP1, ETV4, EXOC6B, FAM162A, FAM178B, FBXO38, FGD2, FGR, FIMP1, FKBP2, FNIP2, FOSL1, FOXS1, FRZB, FSCN2, FYCO1, GAGE12B, GAGE12C, GAGE12D, GAGE12E, GAGE12F, GAGE12G, GAGE12H, GAGE2A, GAL3ST2, GALNT16, GAP43, GAREM2, GARIN5B, GAS7, GATA5, GBX1, GGCX, GIMAP2, GJB1, GLMP, GLYATL2, GNA12, GNB3, GPATCH8, GPX1, GRAMD1A, GRPR, GSG1, GYS1, H3C3, HACL2, HAS1, HDHD2, HECTD2, HERC3, HHLA1, HMHB1, HOOK1, HPSE2, HTR7, IAH1, IBSP, ICAM3, IDH3G, IFIT1, IGFBP6, IL1B, IL1RAPL2, IL2RB, ING3, INSR, IQCF5, IRF3, IRX5, ISL2, ITPR2, JKAMP, KATNBL1, KCTD3, KIFC3, KLC3, KLF1, KLHL17, KLHL32, KLHL9, KLK15, KLRB1, KRT33B, KRT6C, KRTAP13-4, KRTAP2-3, KRTAP2-4, KRTAP4-3, KRTAP4-8, LAIR1, LAPTM4A, LAX1, LGALS1, LMF1, LPXN, LTK, LYRM1, MAB21L2, MAEL, MAGEA4, MAP3K20, MAP3K4, MAP3K5, MAPK11, MAPKBP1, MBTD1, MET, METTL21A, MFAP1, MIER2, MINDY2, MIX23, MMADHC, MMP10, MMP25, MOB3A, MPPED1, MRGPRF, MRGPRX2, MT1F, MTARC2, MTPN, MUC5B, MXRA8, MYEOV, NALF1, NAT8, NBPF8, NEK4, NENF, NIPAL3, NKX1-1, NLN, NLRP2, NME9, NOVA2, NPC1L1, NR0B1, NR2E1, NRBP2, NSD2, OIP5, OR10AG1, OR2A4, OR2A7, OR2B3, OR2T12, OR4Q3, OR51L1, OR52D1, OR56A3, OR5D13, ORM2, PACSIN1, PAGE2B, PAK4, PARP6, PBDC1, PCDH7, PCDHA2, PCYOX1L, PDIA2, PHYH, PHYHIP, PIK3C2G, PITX2, PKIA, PLA1A, PLAGL2, PLCH1, PLEKHG5, PLXDC2, PNPLA8, POGLUT2, POLK, PPIB, PPP1R13L, PPP1R3C, PPP1R42, PRAME, PRAMEF5, PROX2, PRR20A, PRR20B, PRR20C, PRR20D, PRR20E, PSG4, PVALB, RAB38, RAB39A, RALYL, RASA1, RASEF, RASSF4, RAX2, RCOR2, RELB, RHBDL1, RHBG, RHOXF1, RNASET2, RNF144B, RPS6KC1, RTKN2, RUSC1, SCGB1A1, SCPEP1, SDK1, SEC14L2, SEPTIN6, SERPINE1, SH2D4A, SKOR2, SLC10A6, SLC16A5, SLC18B1, SLC25A22, SLC30A2, SLC35A4, SLC35F4, SLC39A13, SLC41A2, SLC5A11, SLC9D1, SLCO6A1, SLFN11, SLURP1, SMAD6, SMIM17, SMLR1, SNX2, SNX22, SOX18, SP140L, SP4, SPATA17, SPEF1, SPMIP4, SRGAP1, ST3GAL3, STAC, STAM2, STIM2, STK16, STRIP2, STXBP1, SULT1A4, SUN2, SUN3, SV2C, SVIP, SYT11, TAS2R16, TAS2R41, TAS2R50, TAT, TBL1Y, TCTN2, TDRD6, TECPR1, TEKT1, TERB2, TEX44, TGM2, THAP2, THUMPD2, TIAM1, TIPE3, TLR8, TMEM151B, TMEM168, TMEM169, TMEM229A, TMEM26, TMEM50B, TMEM71, TMPRSS11B, TMPRSS9, TMSB15B, TNFSF11, TOGARAM1, TOMM5, TP53TG5, TPCN2, TRH, TRIM34, TRIM49B, TRIM7, TRIQK, TRMT61B, TSPY10, TSPY3, TSPY4, TSPY8, TTLL1, TXLNG, UBR1, UGT1A10, UGT2B15, UGT2B28, UHMK1, UMAD1, UNC119, UPRT, VANGL1, VEPH1, VGLL2, VPS54, VWA3B, VWA5A, VWA5B1, WDR53, XBP1, ZBTB34, ZDHHC3, ZFP57, ZKSCAN1, ZNF160, ZNF18, ZNF284, ZNF300, ZNF32, ZNF385C, ZNF423, ZNF425, ZNF578, ZNF619, ZNF665, ZNF691, ZNF813, ZNF821, ZNF846, ZSCAN25, ZSCAN5A
Column: 41408_2023_863_MOESM4_ESM.pdf-573-BCL10
Caption: genome-wide CRISPR-Cas9-mediated knockout screens in haploid and diploid KBM7 cells (Fig. 4c, Supplementary Table **3**)  Supplementary Table 3

Genes (444): ABCF2, ABCF2-H2BK1, ACP2, ADAMTSL5, ADI1, AHNAK, AIDA, ANKRD17, ANO3, AOAH, APBA3, APCDD1, APELA, APOBEC2, APOBEC3F, APPL1, AQP11, ARFGAP2, ARFGEF1, ARHGEF11, ARL14EPL, ARMCX5-GPRASP2, ARR3, ARSK, ASAP3, ASB15, ATP9A, B3GNT4, B4GALT4, BATF, BBX, BCL2L14, BDKRB2, BEST3, BFSP1, BICD1, BPIFB2, BTBD18, C11orf71, C11orf97, C1orf167, C1orf216, C1orf50, C2CD3, C2orf78, C4A, C4B, C6orf47, C7orf57, C8orf44-SGK3, C9orf40, CAAP1, CABCOCO1, CABLES2, CACNG7, CALD1, CALHM6, CALU, CARD14, CARD8, CBLIF, CC2D2A, CCDC179, CCDC198, CCDC42, CCR10, CD82, CD96, CELSR3, CFAP161, CFHR3, CHEK1, CHIA, CHN1, CHP2, CIBAR2, CLEC2B, CLPSL2, CNGB3, CNNM4, CNOT1, COL25A1, COL28A1, CORO7-PAM16, CPTP, CR1, CREB3L3, CRELD1, CRISP3, CRYBB1, CST5, CST7, CSTB, CT45A3, CT45A5, CT45A6, CT45A7, CT47B1, CTBS, CXCL16, CXCL2, CYFIP1, DBI, DCAF4L1, DCST1, DDX4, DEFB134, DENND4C, DENND5B, DGKE, DMRTA1, DNAH7, DRC10, DSC3, DUOXA2, DUS4L, DUSP29, DYRK2, EFCAB7, EHBP1, EIF2AK2, EIF2D, ELFN2, EMCN, ENPP6, EPB41L1, EPHA8, EPN2, EPYC, ERG28, ERMARD, ESYT2, EXPH5, F11, F13B, FAM110A, FAM168B, FAM177A1, FARP2, FAXC, FCHO1, FIZ1, FKBP6, FLCN, FURIN, FXYD3, GAA, GABARAP, GABRB1, GABRR1, GAGE10, GCNT3, GKN2, GLIS2, GLP1R, GLRA1, GM2A, GPATCH2L, GPR12, GREM2, GRIPAP1, GSTM2, H3-3B, H4C4, H4C6, HABP2, HACD2, HEBP2, HLA-DRB1, HPGD, HS3ST2, HSDL1, HTR1A, HTR1E, IFI44, IFNAR1, IFT80, IGIP, IL17RD, IL40, INPP5K, IQCN, IQSEC2, IRAK2, IRF2BPL, ITGB4, ITIH1, KANK3, KCNA2, KCNF1, KCNH3, KCNH6, KCNJ15, KCNMB3, KIAA2013, KIF22, KIRREL3, KITLG, KLHL20, KLHL40, KLK2, KRT28, KRTAP1-5, KRTAP16-1, L1CAM, LAD1, LDHAL6A, LITAF, LLGL2, LMNTD2, LMO4, LOC102723655, LOC102723713, LONRF1, LPAR2, LPAR4, LPIN1, LRRK1, LRWD1, MAFB, MARK2, MBLAC2, METTL27, MFAP5, MFNG, MINAR1, MKKS, MLST8, MMP2, MMP20, MMP7, MOV10, MPHOSPH9, MROH1, MT1A, MYBPH, MYH6, NAA11, NAXD, NCBP3, NEFM, NFAT5, NIBAN3, NKAIN1, NOX5, NR4A2, NRSN1, NUCB2, ODAM, ODAPH, OLFM1, OR10G2, OR1L8, OR2AP1, OR2D2, OR4C6, OR52H1, OR5A1, OR9Q2, ORC1, P2RX6, P2RX7, P4HA2, PACC1, PACRGL, PAH, PANO1, PAX7, PCDH18, PCDHB13, PCDHGA2, PCSK9, PDK4, PGAM5, PGAP1, PGPEP1L, PHF24, PKDCC, PKN1, PLEKHH2, PLXNC1, PRAC1, PRAMEF14, PRDM5, PRMT8, PRODH, PROM2, PTK2, PTMS, PTPN21, PTRH1, PUM2, RAB11FIP5, RAB14, RAB8A, RASL10A, RBAK, RCBTB1, RDH5, REM1, REPS1, RGPD5, RGPD6, RGS4, RHNO1, RNASE6, RNF114, RNF128, RNF170, RTP3, RWDD3, S100A8, SAMD5, SCFD2, SCN4A, SCRG1, SCYL2, SELENOT, SERPINB4, SERPINB9, SF3B3, SFXN3, SGK3, SGMS2, SHISA3, SHISAL1, SHROOM1, SIDT2, SIGLEC11, SIPA1L3, SKAP1, SLC12A2, SLC22A23, SLC22A8, SLC24A5, SLC25A14, SLC25A15, SLC27A6, SLC2A8, SLC38A9, SLC39A8, SLC45A1, SLC48A1, SLC49A4, SLC6A7, SLCO2A1, SMAGP, SMIM1, SMPD4, SMYD2, SNAP25, SNTB1, SNX13, SNX24, SNX32, SPACA3, SPATA16, SPATA31A3, SPATA31A6, SPINK7, SPMIP7, SPTBN2, SRPX, STAG3, STAMBP, SYT10, TAMALIN, TAS2R40, TBPL2, TCF24, TEF, TES, TET3, TEX13B, TMEM140, TMEM160, TMEM183A, TMEM191B, TMEM235, TMEM88, TNFRSF10D, TNFRSF8, TNK1, TNNC1, TOM1L2, TP53TG3, TP53TG3B, TP53TG3C, TP53TG3D, TP53TG3E, TP53TG3F, TPM4, TRANK1, TRIM22, TRPM2, TSC22D3, TTBK1, TTC12, TTC39A, UBL3, UBL4A, UBXN11, UBXN8, UFSP1, USP27X, VAX2, VENTX, VGLL4, VHLL, VN1R1, VSTM4, VWCE, WFDC5, WFIKKN2, WRN, XIRP2, XYLT2, ZBTB16, ZBTB21, ZBTB5, ZDHHC2, ZFP36, ZNF114, ZNF184, ZNF2, ZNF20, ZNF200, ZNF250, ZNF267, ZNF429, ZNF441, ZNF552, ZNF599, ZNF605, ZNF627, ZNF639, ZNF710, ZNF721, ZNF746, ZNF789, ZNF850, ZNF862, ZP1, ZSCAN10
Column: 41408_2023_863_MOESM4_ESM.pdf-574-ZSCAN1
Caption: genome-wide CRISPR-Cas9-mediated knockout screens in haploid and diploid KBM7 cells (Fig. 4c, Supplementary Table **3**)  Supplementary Table 3

Genes (440): AASS, ABCB10, ABCB4, ACAD11, ACOT12, ACSM6, ACTL7A, ACTL9, ACVR1C, ACY1, ADAMTS9, ADGRB1, ADGRG6, AGR2, AIF1L, AKAP1, AKAP6, AMMECR1, ANKRD34A, AP5Z1, ARHGAP28, ART3, ASB5, ASCL1, ATAD2B, ATXN1L, B3GALT2, BBS10, BCAS1, BCAS4, BCDIN3D, BEND5, BLVRB, BMP15, BMPR1A, BORCS8-MEF2B, BRCC3, BRPF3, BSDC1, BZW1, C10orf71, C1QTNF6, C1QTNF7, CAPN12, CATSPER4, CATSPERT, CBLB, CBY3, CCL1, CDCA7, CELA3A, CELF2, CFAP251, CFAP299, CHADL, CHURC1-FNTB, CLCN7, CLDN23, CLDN9, CLK2, CLK4, CNGA2, CNGB1, COL5A3, COL8A1, COPZ2, CPA5, CT55, CYB561, CYBRD1, CYGB, CYLC1, CYP21A2, CYRIB, DAPK1, DCDC2B, DCHS2, DCUN1D1, DDX25, DEFB4A, DESI2, DGCR6L, DIO1, DLX1, DMRTA2, DNMBP, DOCK2, DOCK3, DPM3, DYNLL2, EBP, EBPL, ECHDC3, EDDM3B, EDRF1, EFHC2, EID2, ELN, ELOVL7, ENGASE, EPHA5, EPHB2, ERBIN, ERI3, ERMN, F9, FAM117A, FAM124B, FGF11, FLG2, FLYWCH1, FMN2, FRS3, G6PC1, GARIN1A, GC, GCK, GIMAP5, GIMAP6, GK5, GLP2R, GMPPA, GOLGA8J, GON4L, GPAT2, GPC1, GPR139, GPR183, GPRC5C, GRIA1, GRM6, GSC, GZMA, H2BC1, H3C8, HIVEP3, HMGB2, HSD17B6, HSPB2, HTR2C, HTR3A, HYCC2, ID3, IFITM2, IFNA14, IGF2BP1, IL12RB1, IL1A, IL1R1, IL2RA, INCA1, INSIG2, IRGC, IRX2, IZUMO2, JAK2, KAT6B, KCNA4, KCNE3, KCNJ14, KCNMB4, KDM2B, KHDC1L, KIF13B, KIF19, KIR3DL3, KLF5, KMT5C, KPLCE, KRT36, KRT75, KRTAP10-10, KRTAP2-1, KRTAP2-2, KRTDAP, LAMB3, LEMD3, LFNG, LGALS13, LGALS14, LHX5, LIPN, LMAN1L, LMOD3, LNPEP, LOX, LPAR3, LPAR5, LPP, LRP12, LRRC37A3, LRRC4B, LRRC69, LYSMD2, MAB21L3, MACIR, MADD, MAN1C1, MAP3K21, MARK3, MAS1L, MCF2L, MDFI, MICOS10-NBL1, MIGA2, MLPH, MRGPRE, MTFR2, MTSS1, MUC13, MUC20, MXD4, MYL2, MYO19, MYO1E, MYO7B, MYOM3, NAP1L5, NBL1, NBPF12, NBPF9, NCK2, NCKIPSD, NCSTN, NDFIP2, NDUFA7, NEBL, NIF3L1, NLRC3, NLRP1, NLRP12, NMU, NOBOX, NPIPA2, NPIPA3, OLFM4, OR10A6, OR1D2, OR1F1, OR1L3, OR2J2, OR52I2, OR56B1, OR5L2, OR6C6, OR6C70, OR6K6, ORMDL1, OSR2, OTUB2, OXCT2, OXR1, OXT, P2RY10, P3H2, PAK1, PALM, PATE1, PCCA, PCDHGA11, PCDHGC4, PCLAF, PCTP, PDE8A, PDP2, PGLYRP3, PHLDB3, PIGH, PIP5K1C, PITPNM2, PKD1L2, PKNOX2, PLEKHM2, PLEKHN1, PLIN2, POLQ, POLR3G, PRAM1, PRAMEF33, PRAMEF6, PRICKLE2, PRKAG2, PRM1, PROC, PRR18, PTGR3, PTPRT, RAB17, RAD23A, RAI14, RALGAPA1, RAMAC, RAMACL, RASD1, RBFOX2, RBM6, RBPJ, RCAN3, RELA, RELL1, RELT, REPS2, RFESD, RGS19, RIBC1, RIMS2, ROS1, RSPH10B2, S100A14, S100A4, S1PR1, SACK1D, SAMTOR, SEPTIN9, SERP2, SERPINA4, SERPING1, SGPP1, SH2B3, SIGLEC10, SIX1, SLAMF7, SLC13A3, SLC13A4, SLC15A5, SLC1A1, SLC22A14, SLC22A3, SLC22A5, SLC24A3, SLC36A1, SLC38A10, SLC39A5, SLC43A1, SLC47A1, SLC4A8, SLC52A3, SLC9C2, SLCO1B1, SMAP2, SMARCAD1, SMIM22, SNRK, SOAT1, SOCS3, SPATA13, SPATA31G1, SPDYE5, SPIN1, SPINK6, SPOCK3, SPRED2, SPRYD3, SPSB4, SPTA1, SSTR4, ST6GALNAC1, STK25, STOML3, STRN3, STX16, STYXL1, SYCP3, SYT1, SYT17, TAAR5, TACC2, TAOK2, TARP, TCFL5, TDRD10, TEAD1, TEKT4, TEKTIP1, TEX12, TEX28, TGFBI, THAP7, TIMP2, TLE4, TLK2, TMEFF1, TMEM144, TMEM156, TMEM210, TMEM39A, TMEM40, TMEM42, TMEM45B, TMEM95, TMPRSS2, TMSB4X, TMT1A, TMUB1, TNFRSF25, TOR4A, TRAK2, TRIM44, TSSK3, TTC3, TWSG1, TXLNB, UBQLN2, UCK1, UGT1A7, UGT1A8, UNC13D, USP31, UST, VAMP5, VIPAS39, VSIG10L, VSX1, VWC2, WDR62, WDR76, WDTC1, WNT3A, WWC2, XDH, XPA, ZBED6, ZDHHC13, ZER1, ZFAND2B, ZMYND12, ZNF24, ZNF431, ZNF488, ZNF548, ZNF611, ZNF621, ZNF670, ZNF671, ZNF69, ZNF714, ZNF749, ZNF836, ZP2, ZSCAN30
Column: 41408_2023_863_MOESM4_ESM.pdf-575-OR52E2
Caption: genome-wide CRISPR-Cas9-mediated knockout screens in haploid and diploid KBM7 cells (Fig. 4c, Supplementary Table **3**)  Supplementary Table 3

Genes (443): AANAT, ABHD15, ABHD16A, ACADVL, ACOT8, ACSL1, ADAM7, ADGRF5, ADPRM, AFMID, AGFG2, AK7, AK9, AKAP13, AKR1D1, AKT3, AKTIP, ALDH2, ALDH4A1, ANKRD6, ANXA8, AP5B1, APLP2, AQP9, ARHGAP20, ARHGAP21, ARHGAP22, ARID3C, ARPC1A, ARRDC4, ART5, ATP23, ATP5MF-PTCD1, ATP7B, AVIL, B4GALNT3, BACE2, BAIAP2L1, BAIAP2L2, BANF2, BARX1, BCAR1, BCL6, BICC1, BRD8, BRMS1L, BRWD1, BSPRY, BTN3A1, BTNL9, C10orf120, C14orf119, C19orf81, C1QL4, C1orf94, C7orf33, CA8, CABP1, CALM1, CBR3, CCDC38, CCDC54, CCL14, CCL3L3, CCN5, CD151, CD2, CD247, CD33, CD3E, CD81, CDC26, CDCA4, CDH26, CDK5RAP2, CEL, CELF6, CEP57L1, CEP95, CES3, CETN2, CHCHD6, CIDEB, CLEC4G, CLIC3, CLTRN, CNTN4, COL6A3, COQ8B, COX6A1, CPXM2, CREBL2, CRISPLD2, CSDC2, CSF3, CST9, CTAGE6, CTLA4, CTNNBIP1, CTNND2, CUBN, CYB561A3, CYP2E1, DAND5, DAPL1, DCAF12, DCBLD1, DCLRE1C, DHRS9, DIRAS3, DKK3, DLX4, DMD, DOP1B, DPP7, DTNA, EBF4, EHHADH, EPB41L4A, ERGIC2, ERLIN2, ETFDH, EVX1, F8, FABP7, FAM13C, FAM171B, FAM217A, FAM229A, FAP, FASLG, FBXO10, FBXO17, FBXO44, FKBP10, FKBP1B, FMN1, FRRS1, FRS2, FZD5, GABRA6, GAD1, GCAT, GIGYF1, GK, GLA, GNG13, GOLGA8K, GOLGB1, GPBAR1, GPC5, GPR176, GPR179, GPR20, GPR62, GPX6, GRAMD1B, GRAPL, GRM1, GSTA1, GUCY1A2, GYPA, H4C5, HAPLN2, HAPLN3, HDAC9, HDHD3, HDHD5, HEPN1, HERPUD1, HGD, HINT3, HIP1R, HMGCR, HOXA13, HOXA2, HOXD8, HSD17B1, HSD17B2, HSD3B1, HSF4, HSP90AB1, IBTK, IKBIP, IL11RA, IL12A, INPP1, INS-IGF2, IP6K1, IQCF1, IRX4, ITCH, ITGAM, ITGB7, ITM2B, KIAA0586, KIF5A, KIF7, KISS1, KMO, KRT25, KRTAP13-1, KRTAP5-6, LAMB2, LCP2, LGALS3BP, LGR5, LIN7A, LLGL1, LONRF3, LPL, LTBP1, LTBR, LYAR, LYG2, LYPD8, MAGEL2, MAP2, MAP9, MAST1, MATCAP1, MB, MBD3L2, MBD3L2B, MBD4, MCF2L2, METTL21C, METTL25, MFGE8, MGAT5, MIA3, MIF, MMP28, MMRN1, MORN4, MROH9, MS4A7, MS4A8, MSH4, MTERF2, MTHFR, MTM1, MTMR9, MVB12A, NANOGNB, NAP1L1, NBPF19, NBPF3, NFIC, NIPA2, NLRP9, NMS, NOD2, NPPA, NRG2, NSG2, NTPCR, NUGGC, OAZ2, OAZ3, OGFOD1, OMP, ONECUT2, OOSP2, OR10P1, OR13G1, OR14I1, OR1A1, OR1J4, OR6C3, OR6Y1, ORMDL3, OSTN, OTOP3, OTUD6A, OVCH1, OXER1, PAK3, PAPOLA, PCSK7, PDE6A, PDGFC, PDZD4, PDZRN4, PHACTR1, PICK1, PIK3AP1, PLA2G2E, PLCXD3, PLD6, PLK5, POFUT1, POMT2, PON3, POU3F2, POU6F1, PP2D1, PPP1CA, PPP1R37, PPT2, PRB3, PRDX4, PRG4, PRICKLE3, PRKACG, PRKCD, PRM2, PRR15L, PRSS58, PSMD9, PSTPIP2, PTEN, PYCR3, PZP, RAB29, RAB34, RAI1, RAP1A, RASIP1, RASL11A, RBBP7, RCBTB2, RCN3, RETSAT, RFXAP, RGS11, RHOH, RIPK4, RNF222, RPUSD1, RRAGD, RSPH3, RSPO1, RTCA, RTL8C, SALL3, SAXO6, SCAMP3, SCAPER, SCNN1B, SCOC, SEM1, SERPINA6, SERPINB11, SFTPA1, SH3BGR, SH3RF3, SHC4, SKIDA1, SLC23A3, SLC2A5, SLC35F6, SLC35G2, SLC6A1, SLC7A10, SLITRK6, SMAD1, SOX15, SP3, SP7, SPATA31C1, SPATA31D1, SPR, SPRR2D, SPRYD4, SPTAN1, SRL, ST18, STARD9, STK31, STRADA, STRN, SULT1C3, SUSD6, SV2A, SYT7, TAF9, TANC2, TDP1, TDRD3, TECPR2, TEX26, TGOLN2, THRB, THTPA, TIAM2, TLR6, TMED4, TMED7, TMEM108, TMEM121B, TMEM130, TMEM237, TMEM266, TMEM270, TMEM87A, TOGARAM2, TOMM40L, TPD52L1, TPH1, TPO, TRABD, TRAT1, TREM2, TRIB1, TRIM21, TRPC5, TRPM8, TSHZ1, TSKU, TSTD3P, TTR, TUBA8, UBE2QL1, UGT3A1, ULBP3, UNC5D, UVSSA, VDAC2, VLDLR, VOPP1, VWA1, WFDC9, WNT8A, ZBTB24, ZFHX3, ZFP82, ZFYVE19, ZNF280C, ZNF311, ZNF317, ZNF385A, ZNF438, ZNF582, ZNF620, ZNF623, ZNF630, ZNF704, ZNF770, ZNF773, ZNF786, ZNF790, ZNF827
Column: 41408_2023_863_MOESM4_ESM.pdf-576-MGME1
Caption: genome-wide CRISPR-Cas9-mediated knockout screens in haploid and diploid KBM7 cells (Fig. 4c, Supplementary Table **3**)  Supplementary Table 3

Genes (449): A1CF, A2ML1, AADACL3, ABCB6, ABCC4, ACAD8, ACVR2B, ADA, ADAMTS1, ADAMTS19, ADAMTS5, ADCY10, ADCY3, AGPAT4, AGRN, AKAP3, AKR1C1, AKR1C4, AMDHD2, AMER3, ANGPTL2, ANKS4B, ANXA4, AP5S1, APOF, APOM, AR, ARID5B, ARL4C, ARMC1, ARPC4-TTLL3, ARSJ, ASCL4, ASPH, ASTN1, ATF7-NPFF, ATP2A3, AUNIP, BAG3, BEST4, BPIFA1, BRI3, BTF3L4, C5orf22, CABP5, CACNA1F, CALHM1, CAMKK1, CAPN11, CAPSL, CASQ2, CBLN3, CBR4, CCDC148, CCDC169, CCL20, CCL4, CCNJ, CD163, CD19, CD300C, CD5, CDK19, CDK2AP1, CEACAM6, CELSR1, CEP170, CEP170B, CEPT1, CERCAM, CERS4, CHI3L2, CHIT1, CHL1, CHML, CHRND, CLCNKA, CLPTM1, CLRN2, CMTM4, COA1, CORO7, CPLANE1, CPT1A, CRADD, CRIPTO, CST6, CTAG1A, CTAG1B, CTAGE15, CTSG, CUL5, CUTC, CX3CL1, CYP2A7, CYTH2, DBN1, DEF8, DEFA5, DEFB116, DENND2C, DLX6, DMBX1, DMXL1, DNAH6, DNAJB13, DNAJC1, DNAJC28, DNAL4, DPEP2, DPPA3, DPY19L3, DRC2, DSPP, DYNLT2B, DZIP1L, E2F5, EEF2K, EGFLAM, EIF1AY, EME2, ENC1, ENHO, EOLA1, ESPNL, ETV3L, ETV7, EXTL2, FAAH2, FADS2, FAHD2B, FAM149A, FAM149B1, FAM227B, FAM53B, FAM8A1, FAS, FASTKD1, FBP2, FFAR1, FGA, FGF4, FGF9, FGGY, FHDC1, FHL5, FITM1, FLT3LG, FNDC1, FOXO3, FPGT-TNNI3K, FUT1, FZD4, GAB4, GABRR2, GAL3ST4, GAN, GARIN4, GATA4, GCGR, GDPD5, GGT5, GIMD1, GJB6, GJB7, GJC3, GK2, GLIPR2, GLYAT, GP2, GP9, GPHA2, GPM6B, GPR31, GPR63, GREM1, GZMK, H3-4, HADHA, HASPIN, HEY1, HLA-DMB, HMGXB4, HOGA1, HOXC5, HOXD12, HR, HSD11B1L, ICA1L, IFNE, IFNL2, IGSF3, IKZF4, IL1RAP, IL25, IL5RA, IMPA1, IP6K3, IQSEC1, ITPKC, JADE1, KALRN, KANK4, KCNB1, KCNK12, KCNK3, KCNN4, KDM3B, KIF9, KIFAP3, KIFC1, KLC4, KLF15, KLHL2, KLK1, KRT84, LCK, LDB3, LEPR, LIMK1, LMLN, LONP2, LRRC2, LRRC32, LRRC8B, LRRIQ4, LSR, LY96, MAB21L1, MAGEB4, MAJIN, MAPKAP1, MARCHF9, MARF1, MBD1, MCTP2, MEF2D, MESP2, MFSD12, MFSD6, MGA, MGAT4B, MIER1, MINK1, MLLT1, MMEL1, MOSPD1, MRGPRX1, MS4A15, N4BP2L2, NANOS1, NANP, NCMAP, NDFIP1, NEK10, NEK11, NEK9, NEU3, NFX1, NIPSNAP3B, NKAPL, NOG, NOS3, NPIPA1, NPIPA5, NPIPB11, NR2F2, NRTN, NTMT2, NUP210, OGG1, OLFML1, OLFML3, OR11L1, OR13F1, OR1J2, OR2AE1, OR4C3, OR4N4, OR4X2, OR51B4, OR56A5, OR5K4, OR5L1, OR6Q1, PACS1, PAIP1, PALD1, PARD3B, PARP14, PAWR, PCDHGB1, PCYT1B, PEAK1, PGA3, PGLYRP1, PI4K2A, PIGX, PLEKHA7, PLPP4, POLR2J2, POLR3GL, PPM1K, PPP2R3B, PPP6R1, PRAMEF10, PRAMEF13, PRAMEF27, PRIMPOL, PRKRA, PRR36, PRRG4, PSME3IP1, PTCHD4, PUDP, QPCTL, RAB40B, RAB6B, RAB7B, RAVER2, RBMXL2, RCSD1, REG1B, REM2, RFPL3, RIC8B, RLN3, RNF14, RNF149, RNF17, ROBO1, ROM1, RPS6KB2, RUFY4, SATL1, SBF2, SCARA5, SCARF1, SCML1, SDC1, SDHAF3, SELL, SEMA3D, SEMA4F, SERPINA7, SERPINF1, SGK1, SH2D1A, SHISA6, SIRT2, SLA2, SLC10A2, SLC13A1, SLC17A8, SLC26A3, SLC2A7, SLC35F1, SLC46A3, SLC4A3, SLC5A10, SLC7A1, SLC7A9, SLIT2, SMAD2, SMIM15, SNRNP48, SNX18, SNX5, SOD3, SORL1, SOX30, SOX8, SPAG16, SPANXC, SPATA21, SPATA31A5, SPATS2, SPDYE1, SPEF2, SPIRE2, SPRR2G, SRRM5, STIMATE-MUSTN1, STK24, SUSD1, SUV39H2, SYDE2, TAS2R30, TAS2R5, TAS2R9, TBC1D8B, TBCEL-TECTA, TBX22, TENT5A, TEX36, TGFBR2, TGM1, TGM5, TJP2, TM7SF2, TMBIM6, TMEM121, TMEM132C, TMEM178B, TMEM185B, TMEM219, TMEM240, TMEM245, TMEM37, TNFSF8, TNNI3K, TNNT3, TP53I3, TRAPPC14, TRPA1, TSPAN32, TSPO2, TTC23, TTC9, TUBAL3, TUSC2, TXNRD2, UBA7, UBE2L6, UBTD2, UNC119B, UPP1, VSTM5, VWA2, VWA5B2, WDR19, WIZ, YTHDF1, YTHDF3, YWHAQ, ZC3H12D, ZFP36L1, ZGPAT, ZMAT1, ZMPSTE24, ZNF222, ZNF235, ZNF302, ZNF444, ZNF514, ZNF517, ZNF577, ZNF648, ZNF675
Column: 41408_2023_863_MOESM4_ESM.pdf-577-ZMYM6
Caption: genome-wide CRISPR-Cas9-mediated knockout screens in haploid and diploid KBM7 cells (Fig. 4c, Supplementary Table **3**)  Supplementary Table 3

Genes (440): ABCC8, ABCG5, ACACA, ACSBG2, ACY3, ADA2, ADCK1, ADGRL2, ADORA2B, AHNAK, ALMS1, AMHR2, AMIGO1, ANKS3, AP5M1, APOBEC1, AQP12B, ARHGAP17, ARHGAP9, ARMC2, ARMS2, ARSF, ASB18, ASB3, ASF1B, ASPG, ATG13, ATG14, ATOH1, ATP5MC3, ATP6V1F, ATXN2, BAIAP2L1, BAZ2A, BFSP2, BOD1, BSX, BTN2A1, C10orf90, C12orf43, C17orf67, C1orf115, C3orf80, C8orf44-SGK3, CA10, CABIN1, CALR3, CANX, CAPN15, CARD19, CAV1, CCDC15, CCDC71, CCDC85C, CD300A, CDC42SE1, CDH13, CDKL1, CELA3B, CFAP100, CFAP68, CFAP73, CHP1, CHRM1, CKAP2, CKS2, CLGN, CLIC3, CMTM2, CMTM4, CNTN4, CNTNAP3, COL21A1, COX6A2, COX7A2L, CRABP2, CREB3L1, CREM, CSNK1G2, CSNK2A1, CUX2, CXCL14, CYP2A6, CYP39A1, CYTH2, DAW1, DCAF17, DDX5, DECR1, DEFB123, DENND2B, DENND2C, DGKI, DHX35, DKK4, DNAH3, DNAJA2, DNAJA4, DORIP1, DPM1, DYDC1, DYDC2, EAF1, ECI2, EDEM1, EDNRA, EEA1, EHBP1L1, EHF, ELF4, EME2, EMX2, ENPP7, EPC2, ETV7, EXOC3L4, F12, FAM131C, FAM177B, FAM3A, FAM3B, FAM91A1, FASN, FAXC, FGFBP2, FLCN, FMO2, FNIP1, FPR2, FUBP3, GABRG3, GAL3ST2, GCNT1, GFRA3, GNGT1, GNPTAB, GOPC, GP9, GPAT4, GPR146, GPR15, GPR151, GPR75-ASB3, GRB10, GRINA, GRPEL2, GRPR, GSDMB, GUCY2D, GXYLT1, H1-2, H2AC15, H2BC4, HAPLN2, HECTD4, HELLS, HEPACAM2, HIBADH, HMBOX1, HNRNPA1L2, HPCAL1, HPN, HSPA2, HSPB2, HSPE1-MOB4, HTR6, ICAM5, IFNA16, IFT88, IL7R, INF2, INSIG1, IPCEF1, ITIH5, JADE3, KCNK10, KCNMB2, KCTD18, KCTD8, KDM1B, KDM5B, KDR, KERA, KLHL23, KLHL40, KRT1, KRT222, LAMA5, LAMB2, LAT, LCE3B, LGI1, LRCOL1, LRFN2, LRRC45, LRRC8B, LY6G5C, LYSMD3, MAGEB2, MAP2K3, MAP3K6, MAP3K7CL, MAP4, MARK2, MBLAC2, MCCC1, MCTP1, MGA, MID1IP1, MINAR1, MMP2, MMP3, MOB4, MORN5, MPHOSPH6, MRGPRX2, MSTN, MTA1, MYO1A, MYO5A, NCOA7, NEDD9, NGEF, NKX2-3, NKX3-1, NR2E1, NT5DC3, NTN1, NUMBL, OGFRL1, OPCML, OPHN1, OPN4, OR14J1, OR2A5, OR2T11, OR4K14, OR4S2, OR5B3, OR8B12, OR8B2, OR8B3, OR8D2, OSBPL1A, P2RX5, PABIR1, PACRGL, PAQR3, PARP4, PATZ1, PAXX, PCDH17, PCDH19, PCDHB8, PDE10A, PDE8B, PDIA2, PGAP1, PGRMC2, PHOSPHO2-KLHL23, PIGU, PIP, PJA2, PLA2G12A, PLCH1, PLEKHA8, PPBP, PPM1A, PPTC7, PRF1, PRLR, PRR14, PRRT4, PRSS12, PRSS38, PSG2, PSMD5, PSME1, PSRC1, PTMA, PUM1, R3HDM4, RAB29, RBM26, RBPMS, REG3A, RETSAT, RFPL4A, RGL4, RGS14, RHOXF1, RIOX1, RMDN3, RNF141, RNF148, RNF17, RP1L1, RPP25, RRM2B, RSBN1L, S100A1, S100A9, SAGE1, SALL3, SAMD14, SASH1, SCN10A, SCN7A, SCRT2, SDR42E1, SEC61A2, SEC62, SEMA3A, SENP3, SFRP4, SGK3, SGMS2, SH2D3C, SH2D4A, SIRT7, SLC12A9, SLC25A1, SLC25A28, SLC25A34, SLC25A40, SLC25A5, SLC35G1, SLC46A2, SLC7A4, SLC7A8, SLC8A1, SLCO1A2, SLCO2B1, SMIM1, SMPX, SMURF2, SNAI1, SNAI2, SPARCL1, SPATA24, SPOP, SRARP, SREK1IP1, SRPK2, SSR1, ST8SIA3, STAB2, STIM1, STK3, SYPL2, TAF1, TAF1L, TBX3, TCP11, TDRD9, TDRKH, TEDDM1, TESK1, TGFB2, TINAGL1, TJAP1, TLCD4, TLR2, TLX2, TMED7, TMEM116, TMEM120B, TMEM126B, TMEM138, TMEM17, TMEM200C, TMEM26, TMEM51, TMPRSS2, TMSB15B, TNFSF15, TONSL, TRIM3, TSPY10, TSPY2, TSPY3, TSPY4, TSPY8, TSTD2, TTC9, TTLL5, UAP1, UBA6, UBE4A, UCMA, UGT1A10, UQCC5, USP17L10, USP17L11, USP17L12, USP17L13, USP17L15, USP17L17, USP17L18, USP17L19, USP17L20, USP17L21, USP17L22, USP17L24, USP17L25, USP17L26, USP17L27, USP17L28, USP17L29, USP17L3, USP17L30, USP17L5, VGLL2, VIPR1, VNN1, VPS13B, VPS4B, VSX1, WDR17, WDR64, WNT2B, XCL2, YIPF6, YTHDC2, YTHDF1, ZBTB5, ZFP2, ZGRF1, ZNF107, ZNF2, ZNF227, ZNF311, ZNF316, ZNF318, ZNF395, ZNF419, ZNF568, ZNF600, ZNF608, ZPBP2
Column: 41408_2023_863_MOESM4_ESM.pdf-579-H1-4
Caption: genome-wide CRISPR-Cas9-mediated knockout screens in haploid and diploid KBM7 cells (Fig. 4c, Supplementary Table **3**)  Supplementary Table 3

Genes (441): AACS, AADACL2, ACAD11, ACMSD, ACOT7, ACP2, ACTBL2, ACVR1C, ADCK5, ADGRG7, ADRB1, AKAIN1, AKAP3, AKT3, ALDH3A2, ALDOB, ALKBH1, ANKMY1, ANKRD16, ANP32A, AOC2, AP3B1, APOBEC3A, APOBEC4, APPL1, ARAP2, ARHGAP30, ARMC12, ARMCX5, ASB11, ASPN, ASZ1, ATG4D, ATG9B, ATP1B4, BCL2L15, BIRC3, BNIP3, BSN, BTK, C11orf42, C6orf118, C6orf132, C8orf74, CACNG8, CACYBP, CAPS, CC2D2B, CCDC43, CCHCR1, CCNC, CCNY, CCSAP, CD28, CD79A, CDC42EP1, CDH23, CDY1, CDY1B, CEP41, CEP89, CIMAP3, CLCC1, CLDN10, CLNK, CLVS2, CNOT2, COL6A3, COL6A6, CORO1C, CRISP2, CRTC2, CSH1, CXCL3, CYP11B1, CYP2C18, CYP4V2, DBI, DCDC2, DEF6, DEFB104A, DEFB104B, DEFB121, DEFB125, DENND3, DGUOK, DIP2B, DIPK1C, DLG4, DMXL1, DRC5, EDEM3, EDIL3, EID2B, ELAC1, ELAVL2, ENKUR, EOMES, EPHA6, ERN1, ERP29, ERV3-1, ESCO1, ESYT3, EXD2, F11, FANCD2OS, FBXL13, FBXL15, FBXO21, FBXO30, FBXO6, FFAR1, FLG, FNDC7, FOLH1, FOXC2, FOXJ3, FRMPD2, FRYL, FSBP, FSTL1, FUNDC1, FUT9, GABARAP, GADL1, GALNT2, GALNT3, GALNT8, GATM, GET1, GGACT, GIMAP2, GKN2, GLB1, GMPR, GPC4, GPD1L, GPR135, GTF2H2, GUSB, H2BC1, H3C4, H4C6, HAP1, HDGFL3, HEATR5A, HERC1, HINT3, HNRNPAB, HOPX, HPS3, HPS6, HS2ST1, HSPA4L, ID1, IFI44L, IFIT5, IFNAR2, IFT80, IGSF10, INO80E, INSYN2A, IRAG2, IRF8, ITGA2, ITGA4, ITGB4, JAZF1, KANSL1L, KATNA1, KCNAB3, KCNN1, KCNQ3, KHDC3L, KIAA1755, KIF13B, KIF22, KLF2, KLF8, KLRG1, KMT2C, KRT77, KRTAP11-1, KRTAP27-1, LAPTM4A, LBHD1, LCAT, LDHAL6B, LEFTY1, LILRB3, LIPF, LMO7, LRIG3, LRRC17, LRRC4, LRRC43, LSMEM1, LTBP3, MAGEA10, MARVELD3, MAST4, MBNL3, MC3R, MCOLN2, MCUR1, METTL8, MEX3B, MFAP3, MFN1, MGAT4C, MICAL2, MOBP, MORC2, MOSPD2, MOXD1, MPZL2, MPZL3, MRPL42, MRPL43, MSANTD2, MTERF1, MTNR1B, MUC22, MXD3, MYBPH, MYL11, MYLK, MYOT, NAP1L3, NAT14, NAT2, NCOR1, NCS1, NEMP2, NMB, NOD2, NOTCH4, NPC2, NRG3, NRM, NT5C3B, NUB1, NUDT14, NUPR2, OCSTAMP, OPRPN, OR2A14, OR4D6, OR52N5, OR5D16, OR5M11, OR5V1, OR6C74, OR8H3, OR9Q1, OXCT1, PACS1, PAFAH1B3, PARD3, PATE4, PAX3, PBX1, PCBP3, PDCD10, PDE6A, PEX11G, PFKFB4, PHF8, PHOSPHO2, PI3, PIGS, PIK3R2, PINK1, PINX1, PIWIL1, PKD1L3, PLCL2, PNPLA8, POC5, PPARGC1B, PPP1R14B, PPP1R17, PPP1R1A, PRAC2, PREPL, PRKD3, PRKX, PROKR1, PSG11, PSG8, PTPRN, PYDC1, QPCT, QSOX1, R3HCC1L, RAB3IP, RAB7A, RABGAP1L, RAD51AP1, RAP2A, RBMY1F, RBMY1J, RD3, RECQL, RGL1, RIC8A, RIMOC1, RIMS2, RNF208, RNF5, ROR2, RPS27L, RRAGA, RYR2, SARDH, SAXO6, SCAF4, SCG2, SERPINA5, SFT2D3, SHKBP1, SLC14A1, SLC16A10, SLC16A12, SLC1A1, SLC27A4, SLC2A2, SLC2A8, SLC35D3, SLC39A12, SLC5A8, SMIM20, SMYD4, SNAP29, SNX25, SP100, SPACA7, SPCS2, SPEG, SPG7, SPZ1, SST, ST6GALNAC6, STAR, STC2, STK31, STX17, SUFU, SULT1C3, SUN1, SYNE4, SYT9, TAF13, TAFA1, TAFA4, TAP1, TAS2R31, TAS2R40, TBC1D13, TBCCD1, TCAIM, TCF20, TCF7L1, TCTN2, TEKT1, TFAP2C, THAP5, THG1L, TLCD4-RWDD3, TLR6, TMEM109, TMEM120A, TMEM130, TMEM151A, TMEM151B, TMEM168, TMEM182, TMEM229B, TMEM69, TMLHE, TMPRSS6, TMTC4, TMX3, TOP1MT, TOR3A, TP53, TP53I11, TRA2A, TRAF1, TRAM1, TRAT1, TREML1, TRIML1, TSPAN11, TSPY1, TSPY9, TTC22, TTC39A, TYW1B, UBAC1, UBC, UCHL3, UGT2B17, UNKL, UPK3A, USP17L4, USP24, UTS2B, VAMP1, VIPR2, VPS45, VTCN1, WFDC10A, WNT5A, WNT7A, XKRX, YIF1B, YTHDF3, ZBED5, ZBED8L, ZBTB2, ZDHHC19, ZFAND2B, ZFP62, ZNF141, ZNF275, ZNF276, ZNF277, ZNF286A, ZNF320, ZNF333, ZNF408, ZNF426, ZNF470, ZNF689, ZNF765, ZNF786, ZNF83, ZNF845, ZSCAN23
Column: 41408_2023_863_MOESM4_ESM.pdf-580-TMED7-TICAM2
Caption: genome-wide CRISPR-Cas9-mediated knockout screens in haploid and diploid KBM7 cells (Fig. 4c, Supplementary Table **3**)  Supplementary Table 3

Paper: PMC10247733 (part 2 of 15)
